Paper: PMC8144370
Source: Rummagene, which extracts columns of genes from supplementary tables. Genes are given as human symbols even where the study used another organism, and not in the table's order.

Column: 41467_2021_23245_MOESM13_ESM.xlsx-interaction_output_concise_newR-Ligand
Caption: in one cell population and the matching receptor was enriched in another (Supplementary Data **10**)  Supplementary Data 10
Genes (491): A2M, AANAT, ACE, ADAM10, ADAM12, ADAM15, ADAM17, ADAM2, ADAM23, ADAM28, ADAM9, ADCYAP1, ADM, AFDN, AGRN, AGRP, AGT, AHSG, ALB, AMH, ANGPT1, ANGPT2, ANGPTL1, ANGPTL2, ANGPTL3, ANGPTL4, ANXA1, APLN, APOB, APOC3, APOD, APOE, APP, AREG, ARF1, ARTN, AVP, AZGP1, B2M, BDNF, BGN, BMP15, BMP2, BMP3, BMP4, BMP5, BMP6, BMP7, BMP8B, BST1, BTC, BTLA, C1QA, C1QB, C1QTNF1, C3, C4A, C4B, CALCA, CALCB, CALR, CAMP, CCK, CCL11, CCL17, CCL19, CCL2, CCL20, CCL22, CCL24, CCL25, CCL28, CCL3, CCL4, CCL5, CCL7, CCN1, CCN2, CD14, CD34, CD55, CD70, CDH1, CEL, CFH, CGA, CGN, CHAD, CLEC11A, CNTN2, CNTN4, COL11A1, COL14A1, COL18A1, COL1A1, COL1A2, COL3A1, COL4A1, COL4A2, COL4A3, COL4A4, COL4A5, COL4A6, COL5A1, COL5A2, COL5A3, COL6A1, COL6A2, COL6A3, COL7A1, COL8A1, COL9A1, COL9A2, COL9A3, COLQ, CORT, CP, CRIPTO, CRP, CSF1, CSF2, CSF3, CTF1, CTHRC1, CUBN, CX3CL1, CXCL1, CXCL10, CXCL11, CXCL12, CXCL13, CXCL16, CXCL2, CXCL8, CXCL9, DCN, DKK1, DKK2, DLK1, DLL1, DLL3, DLL4, DSCAM, EBI3, ECM1, EDA, EDIL3, EDN1, EDN2, EDN3, EFEMP1, EFEMP2, EFNA1, EFNA2, EFNA3, EFNA4, EFNA5, EFNB1, EFNB2, EFNB3, EGF, EPGN, EREG, F10, F12, F13A1, F2, F7, F8, F9, FARP2, FAT4, FBLN1, FBLN2, FBN1, FGA, FGB, FGF1, FGF10, FGF11, FGF12, FGF13, FGF14, FGF16, FGF17, FGF18, FGF2, FGF23, FGF4, FGF6, FGF7, FGF8, FGF9, FGL1, FN1, FST, GAL, GAS6, GAST, GCG, GDF10, GDF11, GDF6, GDF9, GDNF, GHRL, GIP, GNAI2, GNAS, GNB3, GNRH1, GPC3, GPHA2, GREM1, GRP, GSTP1, GUCA2A, GUCA2B, GZMB, HAS2, HBEGF, HEBP1, HGF, HHIPL2, HMGB1, HP, HRAS, HSP90AA1, HSPG2, IAPP, IBSP, ICAM1, ICAM2, ICAM4, ICAM5, IGF1, IGF2, IGFBP4, IHH, IL10, IL11, IL12B, IL15, IL16, IL17F, IL18, IL19, IL1A, IL1B, IL1RN, IL2, IL23A, IL25, IL27, IL3, IL34, IL7, INHA, INHBA, INHBB, INHBC, INHBE, INSL5, ITGB3BP, JAG1, JAG2, KISS1, L1CAM, LAMA1, LAMA2, LAMA3, LAMA4, LAMA5, LAMB1, LAMB2, LAMB3, LAMC1, LAMC2, LAMC3, LCN2, LEFTY2, LGALS3BP, LIF, LIN7C, LIPC, LIPH, LPL, LRP1B, LRPAP1, LTA, LTB, LTBP1, LTBP3, LTF, LYPD3, MATN1, MBL2, MDK, MELTF, MFAP2, MFAP5, MFGE8, MFNG, MIA, MMP12, MMP13, MMP2, MMP7, MMP9, MST1, MUC2, MYOC, NAMPT, NCAM1, NCAN, NGF, NID1, NID2, NLGN1, NLGN2, NLGN3, NMB, NMS, NMU, NPB, NPFF, NPNT, NPPA, NPPC, NPVF, NRG1, NRG2, NRG4, NRTN, NTF3, NTN1, NTN3, NTN4, NTNG1, NTS, NUCB2, NXPH1, NXPH3, OLAH, OLFM2, OMG, OSTN, OXT, P4HB, PAPLN, PCSK9, PDAP1, PDGFA, PDGFB, PDGFC, PDGFD, PENK, PF4, PGF, PIGF, PKM, PLA2G10, PLAT, PLAU, PLG, PLTP, POMC, PON2, PPBP, PPY, PRL, PRND, PROC, PROK2, PROS1, PRSS23, PSAP, PSEN1, PTDSS1, PTGS2, PTHLH, PTMA, PTN, PYY, QDPR, RAET1E, RARRES2, RBP3, RBP4, RELN, RGMA, RGMB, RIMS1, RIMS2, RPH3A, RSPO1, RSPO2, RSPO3, RSPO4, RTN4, S100A8, SAA1, SCT, SELPLG, SEMA3A, SEMA3B, SEMA3C, SEMA3D, SEMA3E, SEMA3F, SEMA3G, SEMA4A, SEMA4B, SEMA4C, SEMA4D, SEMA4F, SEMA4G, SEMA5A, SEMA6A, SEMA6D, SEMA7A, SERPINA7, SERPINC1, SERPINE1, SERPINE2, SERPING1, SFRP1, SFTPD, SHANK1, SHH, SLIT1, SLIT2, SLIT3, SLPI, SORBS1, SOST, SPINK1, SPINT1, SPON2, SST, SYTL3, TAC1, TAC4, TCN2, TCTN1, TFPI, TG, TGFA, TGFB1, TGFB2, TGFB3, TGM2, THBS1, THBS2, THPO, TIMP1, TIMP2, TIMP3, TNC, TNF, TNFSF10, TNFSF11, TNFSF12, TNFSF13, TNFSF13B, TNFSF15, TNFSF4, TNFSF8, TNFSF9, TSHB, TSLP, UCN2, UCN3, UTS2B, VASP, VCAM1, VCAN, VEGFA, VEGFB, VEGFC, VEGFD, VIM, VTN, VWF, WNT11, WNT16, WNT3, WNT4, WNT5A, WNT7A, XCL1

Column: 41467_2021_23245_MOESM13_ESM.xlsx-interaction_output_concise_newR-Receptor
Caption: in one cell population and the matching receptor was enriched in another (Supplementary Data **10**)  Supplementary Data 10
Genes (501): ABCA1, ACKR2, ACKR3, ACKR4, ACKR5, ACVR1, ACVR1B, ACVR1C, ACVR2A, ACVR2B, ACVRL1, ADCY1, ADCY7, ADCY8, ADCY9, ADCYAP1R1, ADGRB2, ADGRG1, ADGRL1, ADGRL2, ADGRL4, ADORA1, ADORA2B, ADRA2A, ADRB2, ADRB3, AGR2, AGTR2, ALK, ALOX5, AMHR2, APLNR, AQP1, ASGR1, ASGR2, ATP1A3, AVPR1A, AVPR1B, AVPR2, AXL, BAMBI, BCAM, BEX3, BMPR1A, BMPR1B, BMPR2, BOC, BRS3, C3AR1, C5AR2, CACHD1, CACNA1C, CALCR, CALCRL, CATSPER1, CAV1, CCKAR, CCKBR, CCR1, CCR10, CCR2, CCR3, CCR4, CCR5, CCR6, CCR9, CCRL2, CD109, CD151, CD19, CD247, CD27, CD36, CD3D, CD3G, CD4, CD40, CD44, CD46, CD47, CD48, CD53, CD63, CD72, CD74, CD79A, CD81, CD82, CD9, CD93, CDH10, CDH19, CDH2, CDH5, CDH6, CDH7, CDON, CELSR1, CFTR, CHRM1, CHRM3, CMKLR1, CMKLR2, CNR1, CNTN1, CNTNAP1, CNTNAP2, COL13A1, COL17A1, CRHR2, CSF1R, CSF2RA, CSF2RB, CSF3R, CSPG4, CX3CR1, CXCR2, CXCR3, CXCR4, CXCR5, CXCR6, DCBLD2, DCC, DCHS1, DDR1, DDR2, DPP4, DRD4, DYSF, EDA2R, EDAR, EDNRA, EDNRB, EGFR, ENG, EPHA1, EPHA2, EPHA3, EPHA4, EPHA5, EPHA6, EPHA7, EPHA8, EPHB1, EPHB2, EPHB3, EPHB4, EPHB6, ERAP1, ERBB2, ERBB3, ESAM, F11R, F2R, F2RL1, F2RL2, F2RL3, F3, FAP, FAS, FGFR1, FGFR2, FGFR3, FGFR4, FGFRL1, FLT1, FPR3, FXYD6, FZD1, FZD10, FZD2, FZD3, FZD4, FZD5, FZD6, FZD7, FZD8, FZD9, GABBR2, GALR1, GALR2, GALR3, GCGR, GFRA1, GFRA2, GFRA3, GHRHR, GHSR, GIPR, GJB2, GLP1R, GLP2R, GNRHR, GP1BA, GP1BB, GP9, GPC1, GPC2, GPC4, GPC5, GPR151, GPR162, GPR37, GPR37L1, GPR39, GPR75, GRIN2C, GRIN2D, GRM1, GRM5, GRPR, GUCY2C, GUCY2D, HFE, HHIP, HMMR, HTR2A, HTR6, IFITM1, IGF1R, IGF2R, IL10RA, IL10RB, IL12RB1, IL15RA, IL17RA, IL17RB, IL17RC, IL18R1, IL1R1, IL1R2, IL1RAP, IL1RAPL1, IL20RA, IL20RB, IL23R, IL27RA, IL2RA, IL2RB, IL2RG, IL36R, IL3RA, IL6ST, IL7R, INSR, ITGA1, ITGA11, ITGA2, ITGA2B, ITGA3, ITGA4, ITGA5, ITGA6, ITGA7, ITGA8, ITGA9, ITGAD, ITGAE, ITGAL, ITGAM, ITGAV, ITGAX, ITGB1, ITGB2, ITGB3, ITGB4, ITGB5, ITGB6, ITGB7, ITGB8, JMJD6, KCNA3, KCND1, KCND2, KCNJ10, KCNJ15, KCNJ4, KDR, KEL, KIDINS220, KISS1R, KIT, KLRD1, KLRK1, KREMEN1, KREMEN2, LDLR, LEPR, LGR4, LGR5, LGR6, LIFR, LINGO1, LPAR1, LPAR2, LPAR3, LPAR4, LRP1, LRP11, LRP2, LRP4, LRP5, LRP6, LRP8, LRRC4C, LSR, LTBR, LY96, LYVE1, MAG, MAGED1, MAS1, MC1R, MC3R, MC4R, MCAM, MERTK, MET, MMP24, MOG, MPL, MRC2, MST1R, MTNR1A, MUSK, NCSTN, NECTIN1, NECTIN2, NECTIN3, NECTIN4, NEO1, NGFR, NMUR2, NOTCH1, NOTCH2, NOTCH3, NOTCH4, NPBWR1, NPFFR1, NPR1, NPR2, NPR3, NPY1R, NRCAM, NRP1, NRP2, NRSN1, NRXN1, NRXN2, NRXN3, NT5E, NTRK1, NTRK2, NTRK3, NTSR1, NTSR2, OCLN, OGFR, OLR1, OPRD1, OPRM1, ORAI2, OXTR, P2RX7, P2RY12, PDGFRA, PDGFRB, PECAM1, PGRMC1, PHEX, PLA2R1, PLAUR, PLD2, PLGRKT, PLSCR4, PLXNA1, PLXNA2, PLXNA3, PLXNA4, PLXNB1, PLXNB2, PLXNB3, PLXNC1, PLXND1, PRLR, PROCR, PROKR1, PROKR2, PTCH1, PTCH2, PTGDR, PTGIR, PTH1R, PTPRA, PTPRB, PTPRD, PTPRF, PTPRG, PTPRM, PTPRS, PTPRU, PTPRZ1, PVR, RAMP1, RAMP2, RAMP3, RET, RHAG, RHBDL2, ROBO1, ROBO2, ROBO3, ROR1, ROR2, RPSA, RTN4R, RTN4RL1, RXFP4, RYK, S1PR1, S1PR3, S1PR4, S1PR5, SCARB1, SCARF1, SCN5A, SCN8A, SDC1, SDC2, SDC3, SDC4, SELE, SELP, SIRPA, SLC16A2, SLC17A7, SLC18A2, SLC18A3, SLC40A1, SLC44A5, SLC45A3, SLC5A11, SMO, SORCS3, SORL1, SORT1, SSTR1, SSTR2, SSTR3, SSTR5, ST14, STRA6, TACR1, TACR3, TBXA2R, TEK, TFRC, TGFBR1, TGFBR2, TGFBR3, THBD, TIE1, TLR1, TLR2, TLR4, TMEM222, TMEM67, TMPRSS6, TNFRSF10B, TNFRSF11A, TNFRSF11B, TNFRSF12A, TNFRSF13B, TNFRSF13C, TNFRSF14, TNFRSF17, TNFRSF19, TNFRSF1A, TNFRSF1B, TNFRSF21, TNFRSF25, TNFRSF4, TNFRSF8, TNFRSF9, TRAF2, TSHR, TSPAN1, TYRO3, TYROBP, UNC5A, UNC5B, UNC5C, UNC5D, UTS2R, VANGL1, VIPR1, VIPR2, VLDLR, VTCN1, XCR1, ZNRF3
